Paper: PMC7471601
Gene lists read by software from the paper's tables and supplementary files (Rummagene). Names were converted to human gene symbols, whatever the organism studied; row order is not kept.

Column: fpsyg-11-02017.nxml--Items
Caption: of the data received by using SPSS Cronbach’s alpha and conformity factor analysis (CFA). **Table 2**  Psychometric properties of constructs (n = 466)OS1OS2OS3OS4OS5PR1PR2PR3PR4ST1ST2ST3ST4IA1IA2
Genes (12): ASPN, CRYBG1, CTDSP2, FRZB, GDF5, INSM1, MATN3, MMP11, PRTN3, PTPRN, SDCBP, TMEM37
